Source: Rummagene, which extracts columns of genes from supplementary tables. Genes are given as human symbols even where the study used another organism, and not in the table's order.

Genes (7): TLR1, TLR2, TLR4, TLR5, TLR6, TLR7, TLR9
Column: 41598_2018_Article_26672.nxml--locus; 41598_2018_Article_26672.nxml--Unnamed_0
Caption: found significantly positive values of Fu and Li’s D* in TLR2 and TLR5 (Table **3**)  Results of neutrality testsTLR1TLR2TLR4TLR5TLR6TLR7TLR9

Paper: PMC5976762
